Source: Rummagene, which extracts columns of genes from supplementary tables. Genes are given as human symbols even where the study used another organism, and not in the table's order.

Genes (35): CRK PPP2R5E ADAMTS7 ACE SENP2 TRAPPC9 SLC35F1 SLC8A1 PRDM11 PALLD PPL PYY CACNA2D2 MAPK4 ABHD17C MKLN1 CEP68 KCNH4 MRC2 PLCB1 HIPK2 VAC14 TMEM161B PRKCE ACOX1 CDC42BPA ADCY3 CEP164 ESR1 CFDP1 GPATCH2 TCF7L1 CMIP ARVCF SCAI
Column: JCH-24-566-s006.docx-1-Gene
Caption: of the summary‐level data for blood pressure and IBD are provided in the Table **S1**  Supporting information  Click here for additional data file

Paper: PMC9106082
